Paper: PMC6538182
Source: Rummagene, which extracts columns of genes from supplementary tables. Genes are given as human symbols even where the study used another organism, and not in the table's order.

Column: pone.0217477.s005.docx-0-Gene
Caption: control series. The genes that passed a p-value threshold of 0.01 are given in **S2 Table**  Associations between anorectal malformations and genes with at least two variants with a MAF ≥ 1.0%.(DOCX)  Click here for additional data file
Genes (66): NR3C2, GPT, OR5V1, MEIS2, PCDH1, HDAC7, ZNF516, BTN3A2, USP36, ARMC5, IRF4, PROSER3, ATP1B2, ADAM22, SYT9, CDPF1, ST3GAL6, FCN2, ACTN3, OR6N1, NPAP1, SLC7A9, PITRM1, SPATA6L, ZNF616, KATNIP, LAMA5, PFKP, TOP1, ZNF44, SLC26A8, WDR90, ZNF837, TMPRSS15, AMER3, ZNF134, WDR64, HDGF, TNS3, TEKT3, LCP2, IP6K2, FYB2, BTD, TFAP2B, TNN, MPHOSPH10, GLT8D2, KANK1, NAALAD2, TAS1R3, FAM3B, KALRN, STX17, AVPI1, AR, SERINC2, GPSM2, ATP13A2, ANPEP, GRHL1, TM6SF1, DUT, DCAKD, ACVR1C, MATN4

Column: pone.0217477.s004.docx-0-Gene
Caption: genotype model was also applied, and showed similar results, after correction of lambda 1.072 (**S1 Table**)  Statistically significant (but false positive) associations between anorectal malformations and single variants (MAF value ≥ 0.4%), genotypic model.(DOCX)  Click here for additional data file
Genes (10): MUC5B, UROC1, NLRP8, TRPM2, SUSD5, THBS2, ZNF507, RTEL1, PKP3, KLHL17
